Paper: PMC10935839
Gene lists read by software from the paper's tables and supplementary files (Rummagene). Names were converted to human gene symbols, whatever the organism studied; row order is not kept.

Column: 13287_2024_3683_MOESM1_ESM.docx-0-Protein
Genes (50): AKR1C2, ALDOA, ANXA2, ASS1, BASP1, CAPS, CD81, CFL1, COL1A1, COL3A1, COL5A2, CRACD, DKK3, EEF2, EMILIN1, ENO1, EPHX1, FAM180A, GAPDH, HSP90AA1, HSP90AB1, HSPA5, HSPA8, LDHB, LIMCH1, MSN, NFASC, NNMT, NRP1, NUCLEOLIN, PCOLCE, PDIA3, PITPNM3, PKM, PPIA, PSMA1, PSMA5, PSMB1, PTER, PTGES, PXDN, QSOX1, RIPK3, ROBO1, SORBS2, TKT, VCP, YWHAE, YWHAG, YWHAZ
